Source: Rummagene, which extracts columns of genes from supplementary tables. Genes are given as human symbols even where the study used another organism, and not in the table's order.

Genes (5): IL17A IL4 TLR2 TLR4 TLR9
Column: 253_2016_Article_7424.nxml--Gene
Caption: diluted plasmid DNA encoding the fragment of the TGEV spike protein (Lee et al. 20**1**)  Primer sequences used in this studyTLR2TLR4TLR9IFN-γIL-4IL-17TGF-ββ-actinTGEV spikeda

Paper: PMC7080089
